Gene lists read by software from the paper's tables and supplementary files (Rummagene). Names were converted to human gene symbols, whatever the organism studied; row order is not kept.

Genes (35): ADAMTS9, ADAMTSL1, AKT1, ARID1A, BCL6, BCL9, CDKN1A, CHEK2, CYP2B6, DPYD, EPCAM, ERCC5, FANCD2, HGF, IKBKB, IL7R, KMT2A, MITF, MSH2, NEFH, NF2, NOTCH4, PDGFRB, PIK3C2B, PIK3R2, PRKCQ, PTPRT, RAD51D, ROS1, RPTOR, SETD2, STAG2, TSC2, TSHR, ZNF217
Column: 41698_2025_802_MOESM1_ESM.pdf-175-ARID1A

Genes (44): ADAMTS9, ADAMTSL1, AKT1, AMER1, ARID1A, BCL6, BCL9, BRAF, CDKN1A, CHEK2, CREBBP, DICER1, DPYD, EPCAM, ERCC5, FANCD2, HGF, IKBKB, IL7R, KMT2A, LRP1B, MITF, MLH1, MSH2, NEFH, NF2, NOTCH3, NOTCH4, PDCD1LG2, PDGFRB, PIK3C2B, PIK3R2, PRKCQ, PTPRT, RAD51D, ROS1, RPTOR, SETD2, SMO, SOCS1, STAG2, TSC2, TSHR, ZNF217
Column: 41698_2025_802_MOESM1_ESM.pdf-179-CYP2B6

Genes (8): CCNB3, HGF, IGF1R, MSH6, PIK3CA, RAD51D, SMARCB1, USH2A
Column: 41698_2025_802_MOESM1_ESM.pdf-179-SMARCB1

Genes (15): ADAMTS15, AKT2, CDK5, ERCC4, FANCL, FBXW7, FGFR4, FLT1, GRIN2A, KAT6A, KIT, MPL, RAD51, RAD54L, USH2A
Column: 41698_2025_802_MOESM1_ESM.pdf-180-EPHA2

Genes (37): ABL1, ADAMTS13, ADGRA2, ARID2, BRIP1, CARD11, CCND3, CD79B, CDC73, CDK4, CHEK1, CIC, DTX1, EGFR, EP300, ERBB3, FGF3, FGF6, FOXL2, H1-2, HRAS, IGF1, KDR, KEAP1, MED12, MYCL, NBN, NTRK2, NTRK3, PMS1, POLD1, PRKAR1A, RB1, SOX2, TENT5C, UBR5, USH2A
Column: 41698_2025_802_MOESM1_ESM.pdf-180-USH2A

Genes (5): AMER1, PDCD1LG2, SMO, SOCS1, USH2A
Column: 41698_2025_802_MOESM1_ESM.pdf-181-USH2A

Genes (26): CALR, CDH1, CREBBP, CTNNA1, DICER1, EPHA2, ERBB2, ERCC4, FANCL, FBXW7, FGFR2, FLT1, JAK3, KIT, LIG3, MPL, NTRK1, PIK3CG, PRDM1, PRKN, SDHA, SPEN, STK11, TAF1, TET1, TNFRSF14
Column: 41698_2025_802_MOESM1_ESM.pdf-181-CRKL

Genes (14): AMER1, CREBBP, DICER1, EPHA2, ERCC4, FANCL, FBXW7, FLT1, KIT, MPL, PDCD1LG2, RAD54L, SMO, SOCS1
Column: 41698_2025_802_MOESM1_ESM.pdf-182-PDCD1LG2

Genes (6): ADAMTS15, CDK5, GRIN2A, KAT6A, MPL, RAD54L
Column: 41698_2025_802_MOESM1_ESM.pdf-182-MPL

Genes (19): ADAMTS15, AMER1, CDK5, CREBBP, DICER1, EPHA2, ERCC4, FANCL, FBXW7, FLT1, GRIN2A, KAT6A, KIT, MPL, PDCD1LG2, RAD51, RAD54L, SMO, SOCS1
Column: 41698_2025_802_MOESM1_ESM.pdf-183-SMO

Genes (21): ADAMTS15, AKT2, AMER1, CDK5, CREBBP, DICER1, EPHA2, ERCC4, FANCL, FBXW7, FGFR4, FLT1, GRIN2A, KAT6A, KIT, MPL, PDCD1LG2, RAD51, RAD54L, SMO, SOCS1
Column: 41698_2025_802_MOESM1_ESM.pdf-184-EPHA2

Genes (22): ADAMTS15, AKT2, AMER1, CDK5, CREBBP, DICER1, EPHA2, ERCC4, FANCE, FANCL, FBXW7, FGFR4, FLT1, GRIN2A, KAT6A, KIT, MPL, PDCD1LG2, RAD51, RAD54L, SMO, SOCS1
Column: 41698_2025_802_MOESM1_ESM.pdf-185-KAT6A

Genes (25): ADAMTS15, AKT2, AMER1, ATR, BLM, CDK5, CREBBP, DICER1, EPHA2, ERCC4, FANCE, FANCL, FBXW7, FGFR4, FLT1, GRIN2A, KAT6A, KIT, MET, MPL, PDCD1LG2, RAD51, RAD54L, SMO, SOCS1
Column: 41698_2025_802_MOESM1_ESM.pdf-186-SMO; 41698_2025_802_MOESM1_ESM.pdf-187-SOCS1

Genes (31): ADAMTS13, ADAMTS15, AKT2, AMER1, ARID2, ATR, BLM, CDK5, CREBBP, DICER1, DTX1, EP300, EPHA2, ERCC4, FANCE, FANCL, FBXW7, FGFR4, FLT1, GRIN2A, KAT6A, KDR, KEAP1, KIT, MET, MPL, PDCD1LG2, RAD51, RAD54L, SMO, SOCS1
Column: 41698_2025_802_MOESM1_ESM.pdf-189-DTX1; 41698_2025_802_MOESM1_ESM.pdf-190-KAT6A; 41698_2025_802_MOESM1_ESM.pdf-191-EPHA2

Genes (38): ABL1, ADAMTS13, ADAMTS15, AKT2, AMER1, ARID2, ATR, BLM, CARD11, CDK5, CIC, CREBBP, DICER1, DTX1, EP300, EPHA2, ERCC4, FANCE, FANCL, FBXW7, FGFR4, FLT1, GRIN2A, H1-2, KAT6A, KDR, KEAP1, KIT, MED12, MET, MPL, NTRK2, PDCD1LG2, RAD51, RAD54L, SMO, SOCS1, TENT5C
Column: 41698_2025_802_MOESM1_ESM.pdf-194-BLM; 41698_2025_802_MOESM1_ESM.pdf-195-MED12; 41698_2025_802_MOESM1_ESM.pdf-196-KIT; 41698_2025_802_MOESM1_ESM.pdf-197-MET

Genes (46): ABL1, ADAMTS13, ADAMTS15, AKT2, AMER1, ARID2, ATR, BLM, CARD11, CCND3, CDC73, CDK5, CIC, CREBBP, DICER1, DTX1, EP300, EPHA2, ERCC4, FANCE, FANCL, FBXW7, FGF3, FGFR4, FLT1, FOXL2, GRIN2A, H1-2, KAT6A, KDR, KEAP1, KIT, MED12, MET, MPL, NBN, NTRK2, PDCD1LG2, PRKAR1A, RAD51, RAD54L, RB1, SMO, SOCS1, SOX2, TENT5C
Column: 41698_2025_802_MOESM1_ESM.pdf-200-FLT1; 41698_2025_802_MOESM1_ESM.pdf-201-CDK5; 41698_2025_802_MOESM1_ESM.pdf-202-FGFR4; 41698_2025_802_MOESM1_ESM.pdf-203-ADAMTS13; 41698_2025_802_MOESM1_ESM.pdf-204-KDR; and 2 more

Genes (50): ABL1, ABL2, ADAMTS13, ADAMTS15, ADAMTS6, AKT2, AMER1, ARID2, ATR, BLM, CARD11, CCND3, CDK5, CIC, CREBBP, DICER1, DTX1, EP300, EPHA2, ERCC4, FANCE, FANCL, FBXW7, FGF3, FGFR4, FLT1, GRIN2A, H1-2, KAT6A, KDR, KEAP1, KIT, MED12, MET, MPL, MYC, NTRK2, PDCD1LG2, PRKAR1A, RAD51, RAD54L, RB1, RECQL4, SMO, SOCS1, SOX2, SRC, TENT5C, TSC1, XIAP
Column: 41698_2025_802_MOESM1_ESM.pdf-207-NBN

Genes (50): ABL1, ABL2, ADAMTS13, ADAMTS15, ADAMTS6, AKT2, AMER1, ARID2, ATR, BLM, CARD11, CCND3, CDK5, CIC, CREBBP, DICER1, DTX1, EP300, EPHA2, ERCC4, FANCE, FANCL, FBXW7, FGF3, FGFR4, FLT1, FOXL2, GRIN2A, H1-2, KAT6A, KDR, KEAP1, KIT, MED12, MET, MPL, MYC, NBN, NTRK2, PDCD1LG2, PRKAR1A, RAD51, RAD54L, RECQL4, SMO, SOCS1, SRC, TENT5C, TSC1, XIAP
Column: 41698_2025_802_MOESM1_ESM.pdf-208-CDC73

Genes (50): ABL1, ABL2, ADAMTS13, ADAMTS15, ADAMTS6, AKT2, AMER1, ARID2, ATR, BLM, CARD11, CCND3, CDC73, CDK5, CIC, CREBBP, DICER1, DTX1, EP300, EPHA2, ERCC4, FANCE, FANCL, FBXW7, FGFR4, FLT1, FOXL2, GRIN2A, H1-2, KAT6A, KDR, KEAP1, KIT, MED12, MET, MPL, MYC, NBN, NTRK2, PDCD1LG2, RAD51, RAD54L, RECQL4, SMO, SOCS1, SOX2, SRC, TENT5C, TSC1, XIAP
Column: 41698_2025_802_MOESM1_ESM.pdf-209-RB1

Genes (50): ABL1, ABL2, ADAMTS13, ADAMTS15, ADAMTS6, AKT2, AMER1, ARID2, ATR, BLM, CARD11, CDC73, CDK5, CIC, CREBBP, DICER1, DTX1, EP300, EPHA2, ERCC4, FANCE, FANCL, FBXW7, FGFR4, FLT1, FOXL2, GRIN2A, H1-2, KAT6A, KDR, KEAP1, KIT, MED12, MET, MPL, MYC, NBN, PDCD1LG2, PRKAR1A, RAD51, RAD54L, RB1, RECQL4, SMO, SOCS1, SOX2, SRC, TENT5C, TSC1, XIAP
Column: 41698_2025_802_MOESM1_ESM.pdf-210-FGF3

Genes (50): ABL1, ABL2, ADAMTS13, ADAMTS15, ADAMTS6, AKT2, AMER1, ARID2, ATR, BLM, CARD11, CCND3, CDC73, CDK5, CIC, CREBBP, DICER1, DTX1, EP300, EPHA2, ERCC4, FANCE, FANCL, FBXW7, FGF3, FGFR4, FLT1, FOXL2, GRIN2A, H1-2, KAT6A, KDR, KEAP1, KIT, MET, MPL, MYC, NBN, PDCD1LG2, PRKAR1A, RAD51, RAD54L, RB1, RECQL4, SMO, SOCS1, SOX2, SRC, TSC1, XIAP
Column: 41698_2025_802_MOESM1_ESM.pdf-211-NTRK2

Genes (50): ABL2, ADAMTS13, ADAMTS15, ADAMTS6, AKT2, AMER1, ATR, ATRX, BIRC3, BLM, CCND3, CDC73, CDK5, CREBBP, DICER1, DTX1, EP300, EPHA2, ERCC4, FANCE, FANCL, FBXW7, FGF3, FGFR4, FLT1, FLT3, FOXL2, GRIN2A, KAT6A, KIT, MED12, MET, MPL, MYC, NBN, NTRK2, PDCD1LG2, PRKAR1A, PRKCG, RAD51, RAD52, RAD54L, RB1, RECQL4, SMO, SOCS1, SOX2, SRC, TSC1, XIAP
Column: 41698_2025_802_MOESM1_ESM.pdf-212-FAM46C

Genes (50): ABL1, ABL2, ADAMTS15, ADAMTS6, AKT2, AMER1, ARID2, ATRX, BIRC3, CARD11, CCND3, CDC73, CDK5, CIC, CREBBP, DICER1, EPHA2, ERCC4, FANCL, FBXW7, FGF3, FGFR4, FLT1, FLT3, FOXL2, GRIN2A, H1-2, KAT6A, KDR, KIT, MED12, MPL, MYC, NBN, NTRK2, PDCD1LG2, PRKAR1A, PRKCG, RAD51, RAD52, RAD54L, RB1, RECQL4, SMO, SOCS1, SOX2, SRC, TENT5C, TSC1, XIAP
Column: 41698_2025_802_MOESM1_ESM.pdf-213-KEAP1

Genes (50): ABL1, ABL2, ADAMTS13, ADAMTS6, AMER1, ARID2, ATR, ATRX, BIRC3, BLM, CARD11, CCND3, CDC73, CIC, CREBBP, DICER1, DTX1, EP300, EPHA2, ERCC4, FANCL, FBXW7, FGF3, FLT1, FLT3, FOXL2, H1-2, KDR, KEAP1, KIT, MED12, MET, MPL, MYC, NBN, NTRK2, PDCD1LG2, PRKAR1A, PRKCG, RAD52, RAD54L, RB1, RECQL4, SMO, SOCS1, SOX2, SRC, TENT5C, TSC1, XIAP
Column: 41698_2025_802_MOESM1_ESM.pdf-214-FANCE

Genes (50): ABL1, ABL2, ADAMTS13, ADAMTS6, AKT2, AMER1, ARID2, ATR, ATRX, BIRC3, BLM, CARD11, CCND3, CDC73, CDK5, CIC, CREBBP, DICER1, DTX1, EP300, EPHA2, FANCE, FGF3, FGFR4, FLT3, FOXL2, GRIN2A, H1-2, KAT6A, KDR, KEAP1, MED12, MET, MYC, NBN, NTRK2, PDCD1LG2, PRKAR1A, PRKCG, RAD51, RAD52, RB1, RECQL4, SMO, SOCS1, SOX2, SRC, TENT5C, TSC1, XIAP
Column: 41698_2025_802_MOESM1_ESM.pdf-215-ADAMTS15

Genes (50): ABL1, ABL2, ADAMTS13, ADAMTS15, ADAMTS6, AKT2, ARID2, ATR, ATRX, BIRC3, BLM, CARD11, CCND3, CDC73, CDK5, CIC, DTX1, EP300, FANCE, FANCL, FBXW7, FGF3, FGFR4, FLT1, FLT3, FOXL2, GRIN2A, H1-2, KAT6A, KDR, KEAP1, KIT, MED12, MET, MPL, MYC, NBN, NTRK2, PRKAR1A, PRKCG, RAD51, RAD52, RAD54L, RB1, RECQL4, SOX2, SRC, TENT5C, TSC1, XIAP
Column: 41698_2025_802_MOESM1_ESM.pdf-216-ERCC4

Genes (50): ABL1, ABL2, ADAMTS13, ADAMTS15, ADAMTS6, AKT2, ARID2, ATR, BLM, CARD11, CCND3, CDC73, CDK5, CIC, CREBBP, DICER1, DTX1, EP300, EPHA2, ERCC4, FANCE, FANCL, FBXW7, FGF3, FGFR4, FLT1, FOXL2, GRIN2A, H1-2, KAT6A, KDR, KEAP1, KIT, MED12, MET, MPL, MYC, NBN, NTRK2, PDCD1LG2, PRKAR1A, RAD51, RAD54L, RB1, RECQL4, SMO, SOCS1, SOX2, SRC, TENT5C
Column: 41698_2025_802_MOESM1_ESM.pdf-217-AMER1; 41698_2025_802_MOESM1_ESM.pdf-276-AMER1

Genes (50): ABL1, ADAMTS13, ADAMTS15, AKT2, AMER1, ARID2, ATR, ATRX, BIRC3, BLM, CARD11, CCND3, CDC73, CDK5, CIC, CREBBP, DICER1, DTX1, EP300, EPHA2, ERCC4, FANCE, FANCL, FBXW7, FGF3, FGFR4, FLT1, FLT3, GRIN2A, H1-2, KAT6A, KDR, KEAP1, KIT, MED12, MET, MPL, NTRK2, PDCD1LG2, PRKAR1A, PRKCG, RAD51, RAD52, RAD54L, RB1, SMO, SOCS1, SOX2, TENT5C, XIAP
Column: 41698_2025_802_MOESM1_ESM.pdf-218-TSC1

Genes (50): ABL2, ADAMTS13, ADAMTS15, ADAMTS6, AKT2, AMER1, ARID2, ATR, ATRX, BIRC3, BLM, CD79B, CDK4, CDK5, CREBBP, DICER1, DTX1, EP300, EPHA2, ERBB3, ERCC4, FANCE, FANCL, FBXW7, FGFR4, FLT1, FLT3, GRIN2A, KAT6A, KDR, KEAP1, KIT, MET, MPL, MYC, MYCL, NBN, NTRK3, PDCD1LG2, PRKCG, RAD51, RAD52, RAD54L, RECQL4, SMO, SOCS1, SRC, TSC1, UBR5, XIAP
Column: 41698_2025_802_MOESM1_ESM.pdf-219-FOXL2

Genes (50): ABL2, ADAMTS15, ADAMTS6, AMER1, ATRX, BIRC3, CARD11, CCND3, CD79B, CDC73, CDK4, CDK5, CIC, CREBBP, DICER1, EPHA2, ERBB3, ERCC4, FANCL, FBXW7, FGF3, FLT1, FLT3, FOXL2, GRIN2A, H1-2, KAT6A, KIT, MED12, MPL, MYC, MYCL, NBN, NTRK2, NTRK3, PDCD1LG2, PRKAR1A, PRKCG, RAD52, RAD54L, RB1, RECQL4, SMO, SOCS1, SOX2, SRC, TENT5C, TSC1, UBR5, XIAP
Column: 41698_2025_802_MOESM1_ESM.pdf-220-ABL1

Genes (50): ABL1, ABL2, ADAMTS13, ADAMTS6, AKT2, AMER1, ARID2, ATR, ATRX, BIRC3, BLM, CARD11, CCND3, CD79B, CDC73, CDK4, CIC, CREBBP, DTX1, EP300, ERBB3, FANCE, FGF3, FGFR4, FLT3, FOXL2, H1-2, KDR, KEAP1, MED12, MET, MYC, MYCL, NBN, NTRK2, NTRK3, PDCD1LG2, PRKAR1A, PRKCG, RAD52, RB1, RECQL4, SMO, SOCS1, SOX2, SRC, TENT5C, TSC1, UBR5, XIAP
Column: 41698_2025_802_MOESM1_ESM.pdf-221-RAD51

Genes (50): ABL1, ABL2, ADAMTS13, ADAMTS15, ADAMTS6, AKT2, ARID2, ATR, ATRX, BIRC3, BLM, CARD11, CCND3, CDC73, CDK5, CIC, DTX1, EP300, EPHA2, ERCC4, FANCE, FANCL, FBXW7, FGF3, FGFR4, FLT1, FLT3, FOXL2, GRIN2A, H1-2, KAT6A, KDR, KEAP1, KIT, MED12, MET, MPL, MYC, NBN, NTRK2, PRKAR1A, RAD51, RAD54L, RB1, RECQL4, SOX2, SRC, TENT5C, TSC1, XIAP
Column: 41698_2025_802_MOESM1_ESM.pdf-222-DICER1; 41698_2025_802_MOESM1_ESM.pdf-267-DICER1; 41698_2025_802_MOESM1_ESM.pdf-286-DICER1

Genes (50): ABL1, ADAMTS13, ADAMTS15, AKT2, AMER1, ARID2, ATR, BLM, CARD11, CCND3, CD79B, CDK4, CDK5, CHEK1, CIC, CREBBP, DICER1, DTX1, EP300, EPHA2, ERBB3, ERCC4, FANCE, FANCL, FBXW7, FGF3, FGF6, FGFR4, FLT1, GRIN2A, H1-2, IGF1, KAT6A, KDR, KEAP1, KIT, MED12, MET, MPL, MYCL, NTRK2, NTRK3, PDCD1LG2, RAD51, RAD52, RAD54L, SMO, SOCS1, TENT5C, UBR5
Column: 41698_2025_802_MOESM1_ESM.pdf-223-PRKCG

Genes (50): ABL2, ADAMTS15, ADAMTS6, AKT2, AMER1, ATR, ATRX, BIRC3, BLM, CD79B, CDC73, CDK4, CDK5, CHEK1, CREBBP, DICER1, EPHA2, ERBB3, ERCC4, FANCE, FANCL, FBXW7, FGF6, FGFR4, FLT1, FLT3, FOXL2, GRIN2A, IGF1, KAT6A, KIT, MPL, MYC, MYCL, NBN, NTRK3, PDCD1LG2, PRKCG, RAD51, RAD52, RAD54L, RB1, RECQL4, SMO, SOCS1, SOX2, SRC, TSC1, UBR5, XIAP
Column: 41698_2025_802_MOESM1_ESM.pdf-224-PRKAR1A

Genes (50): ABL1, ABL2, ADAMTS13, ADAMTS6, AMER1, ARID2, ATRX, BIRC3, CARD11, CCND3, CD79B, CDC73, CDK4, CHEK1, CIC, CREBBP, DICER1, DTX1, EP300, EPHA2, ERBB3, ERCC4, FGF3, FGF6, FLT3, FOXL2, H1-2, IGF1, KDR, KEAP1, MED12, MYC, MYCL, NBN, NTRK2, NTRK3, PDCD1LG2, PRKAR1A, PRKCG, RAD52, RB1, RECQL4, SMO, SOCS1, SOX2, SRC, TENT5C, TSC1, UBR5, XIAP
Column: 41698_2025_802_MOESM1_ESM.pdf-225-MET

Genes (50): ABL1, ABL2, ADAMTS13, ADAMTS15, ADAMTS6, AKT2, ARID2, ATR, ATRX, BIRC3, BLM, CARD11, CCND3, CD79B, CDC73, CDK5, CIC, DTX1, EP300, FANCE, FBXW7, FGF3, FGFR4, FLT1, FLT3, FOXL2, GRIN2A, H1-2, KAT6A, KDR, KEAP1, KIT, MED12, MET, MPL, MYC, NBN, NTRK2, PRKAR1A, PRKCG, RAD51, RAD52, RAD54L, RB1, RECQL4, SOX2, SRC, TENT5C, TSC1, XIAP
Column: 41698_2025_802_MOESM1_ESM.pdf-226-FANCL

Genes (50): ABL1, ADAMTS13, ADAMTS15, AKT2, AMER1, ARID2, ATR, BLM, CARD11, CCND3, CDK5, CHEK1, CIC, CREBBP, DICER1, DTX1, EP300, EPHA2, ERBB3, ERCC4, FANCE, FANCL, FBXW7, FGF3, FGF6, FGFR4, FLT1, GRIN2A, H1-2, IGF1, KAT6A, KDR, KEAP1, KIT, MED12, MET, MPL, MYCL, NTRK2, NTRK3, PDCD1LG2, PRKAR1A, RAD51, RAD54L, RB1, SMO, SOCS1, SOX2, TENT5C, UBR5
Column: 41698_2025_802_MOESM1_ESM.pdf-227-CDK4

Genes (50): ABL2, ADAMTS13, ADAMTS15, ADAMTS6, AKT2, AMER1, ATR, ATRX, BIRC3, BLM, CD79B, CDK4, CDK5, CHEK1, CREBBP, DICER1, DTX1, EPHA2, ERBB3, ERCC4, FANCE, FANCL, FBXW7, FGF6, FGFR4, FLT1, FLT3, FOXL2, GRIN2A, IGF1, KAT6A, KIT, MET, MPL, MYC, MYCL, NBN, NTRK3, PDCD1LG2, PRKCG, RAD51, RAD52, RAD54L, RECQL4, SMO, SOCS1, SRC, TSC1, UBR5, XIAP
Column: 41698_2025_802_MOESM1_ESM.pdf-228-CDC73

Genes (50): ABL1, ABL2, ADAMTS6, AMER1, ARID2, ATRX, BIRC3, BRIP1, CARD11, CCND3, CD79B, CDC73, CDK4, CHEK1, CIC, CREBBP, DICER1, EGFR, ERBB3, FGF3, FGF6, FLT3, FOXL2, H1-2, HRAS, IGF1, KDR, KEAP1, MED12, MYC, MYCL, NBN, NTRK2, NTRK3, PDCD1LG2, PMS1, POLD1, PRKAR1A, PRKCG, RAD52, RB1, RECQL4, SMO, SOCS1, SOX2, SRC, TENT5C, TSC1, UBR5, XIAP
Column: 41698_2025_802_MOESM1_ESM.pdf-229-EP300

Genes (50): ABL1, ABL2, ADAMTS13, ADAMTS15, ADAMTS6, AKT2, ARID2, ATR, ATRX, BIRC3, BLM, CARD11, CCND3, CDC73, CDK5, CIC, DTX1, EP300, ERCC4, FANCE, FANCL, FBXW7, FGF3, FGFR4, FLT1, FLT3, FOXL2, GRIN2A, H1-2, KAT6A, KDR, KEAP1, KIT, MED12, MET, MPL, MYC, NBN, NTRK2, PRKAR1A, PRKCG, RAD51, RAD54L, RB1, RECQL4, SOX2, SRC, TENT5C, TSC1, XIAP
Column: 41698_2025_802_MOESM1_ESM.pdf-230-EPHA2

Genes (50): ABL1, ADAMTS13, ADAMTS15, AKT2, AMER1, ARID2, ATR, BLM, BRIP1, CARD11, CD79B, CDK4, CDK5, CHEK1, CIC, CREBBP, DICER1, DTX1, EGFR, EP300, EPHA2, ERBB3, ERCC4, FANCE, FANCL, FBXW7, FGF6, FGFR4, FLT1, GRIN2A, H1-2, HRAS, IGF1, KAT6A, KDR, KEAP1, KIT, MET, MPL, MYCL, NTRK3, PDCD1LG2, PMS1, POLD1, RAD51, RAD54L, SMO, SOCS1, TENT5C, UBR5
Column: 41698_2025_802_MOESM1_ESM.pdf-231-RAD52

Genes (50): ABL2, ADAMTS15, ADAMTS6, AMER1, ATRX, BIRC3, BRIP1, CCND3, CD79B, CDC73, CDK4, CHEK1, CREBBP, DICER1, EGFR, EPHA2, ERBB3, ERCC4, FANCL, FBXW7, FGF3, FGF6, FLT1, FLT3, FOXL2, HRAS, IGF1, KIT, MPL, MYC, MYCL, NBN, NTRK2, NTRK3, PDCD1LG2, PMS1, POLD1, PRKAR1A, PRKCG, RAD52, RAD54L, RB1, RECQL4, SMO, SOCS1, SOX2, SRC, TSC1, UBR5, XIAP
Column: 41698_2025_802_MOESM1_ESM.pdf-232-MED12

Genes (50): ABL1, ABL2, ADAMTS13, ADAMTS6, AKT2, ARID2, ATR, ATRX, BIRC3, BLM, CARD11, CCND3, CD79B, CDC73, CDK4, CHEK1, CIC, DTX1, EP300, ERBB3, FANCE, FGF3, FGF6, FGFR4, FLT3, FOXL2, GRIN2A, H1-2, KAT6A, KDR, KEAP1, MED12, MET, MYC, MYCL, NBN, NTRK2, NTRK3, PRKAR1A, PRKCG, RAD51, RAD52, RB1, RECQL4, SOX2, SRC, TENT5C, TSC1, UBR5, XIAP
Column: 41698_2025_802_MOESM1_ESM.pdf-233-CDK5

Genes (50): ABL1, ADAMTS13, ADAMTS15, AKT2, AMER1, ARID2, ATR, BLM, BRIP1, CARD11, CCND3, CDC73, CDK5, CIC, CREBBP, DICER1, DTX1, EGFR, EP300, EPHA2, ERCC4, FANCE, FANCL, FBXW7, FGF3, FGFR4, FLT1, FOXL2, GRIN2A, H1-2, HRAS, KAT6A, KDR, KEAP1, KIT, MED12, MET, MPL, NTRK2, PDCD1LG2, PMS1, POLD1, PRKAR1A, RAD51, RAD54L, RB1, SMO, SOCS1, SOX2, TENT5C
Column: 41698_2025_802_MOESM1_ESM.pdf-234-IGF1

Genes (50): ABL2, ADAMTS15, ADAMTS6, AKT2, AMER1, ATR, ATRX, BIRC3, BLM, BRIP1, CD79B, CDK4, CDK5, CHEK1, CREBBP, DICER1, EGFR, EPHA2, ERBB3, ERCC4, FANCE, FANCL, FBXW7, FGF6, FGFR4, FLT1, FLT3, GRIN2A, HRAS, IGF1, KAT6A, KIT, MPL, MYC, MYCL, NTRK3, PDCD1LG2, PMS1, POLD1, PRKCG, RAD51, RAD52, RAD54L, RECQL4, SMO, SOCS1, SRC, TSC1, UBR5, XIAP
Column: 41698_2025_802_MOESM1_ESM.pdf-235-NBN

Genes (50): ABL1, ABL2, ADAMTS13, ADAMTS6, AMER1, ARID2, ATRX, BIRC3, BRIP1, CARD11, CCND3, CD79B, CDC73, CDK4, CHEK1, CIC, DTX1, EGFR, EP300, ERBB3, FGF3, FGF6, FLT3, FOXL2, H1-2, HRAS, IGF1, KDR, KEAP1, MED12, MYC, MYCL, NBN, NTRK2, NTRK3, PDCD1LG2, PMS1, POLD1, PRKAR1A, PRKCG, RAD52, RB1, RECQL4, SMO, SOX2, SRC, TENT5C, TSC1, UBR5, XIAP
Column: 41698_2025_802_MOESM1_ESM.pdf-236-MET

Genes (50): ABL1, ABL2, ADAMTS13, ADAMTS15, ADAMTS6, AKT2, ARID2, ATR, ATRX, BLM, CARD11, CCND3, CDC73, CDK5, CIC, CREBBP, DICER1, DTX1, EP300, EPHA2, ERCC4, FANCE, FANCL, FBXW7, FGF3, FGFR4, FLT1, FOXL2, GRIN2A, H1-2, KAT6A, KDR, KEAP1, KIT, MED12, MET, MPL, MYC, NBN, NTRK2, PRKAR1A, RAD51, RAD54L, RB1, RECQL4, SOX2, SRC, TENT5C, TSC1, XIAP
Column: 41698_2025_802_MOESM1_ESM.pdf-237-SOCS1; 41698_2025_802_MOESM1_ESM.pdf-248-SOCS1; 41698_2025_802_MOESM1_ESM.pdf-282-SOCS1

Genes (50): ADAMTS13, ADAMTS15, ADGRA2, AKT2, AMER1, ATR, BLM, BRIP1, CD79B, CDK4, CDK5, CHEK1, CREBBP, CRKL, DICER1, DTX1, EGFR, EPHA2, ERBB3, ERCC4, FANCE, FANCL, FBXW7, FGF6, FGFR4, FLT1, FLT3, GRIN2A, HRAS, IGF1, JAK3, KAT6A, KIT, MET, MPL, MYCL, NTRK3, PDCD1LG2, PMS1, POLD1, PRKCG, PRKN, RAD51, RAD52, RAD54L, SMO, SOCS1, TET1, TNFRSF14, UBR5
Column: 41698_2025_802_MOESM1_ESM.pdf-238-BIRC3

Genes (50): ABL1, ABL2, ADAMTS6, ADGRA2, ARID2, ATRX, BIRC3, BRIP1, CARD11, CCND3, CD79B, CDC73, CDK4, CHEK1, CIC, CRKL, EGFR, ERBB3, FGF3, FGF6, FLT3, FOXL2, H1-2, HRAS, IGF1, JAK3, KDR, KEAP1, MED12, MYC, MYCL, NBN, NTRK2, NTRK3, PMS1, POLD1, PRKAR1A, PRKCG, PRKN, RAD52, RB1, RECQL4, SOX2, SRC, TENT5C, TET1, TNFRSF14, TSC1, UBR5, XIAP
Column: 41698_2025_802_MOESM1_ESM.pdf-239-EP300; 41698_2025_802_MOESM1_ESM.pdf-271-EP300

Genes (50): ABL1, ABL2, ADAMTS13, ADAMTS15, ADAMTS6, AKT2, AMER1, ARID2, ATR, BLM, CARD11, CCND3, CDC73, CDK5, CIC, CREBBP, DICER1, DTX1, EP300, EPHA2, ERCC4, FANCE, FANCL, FBXW7, FGF3, FGFR4, FLT1, FOXL2, GRIN2A, H1-2, KAT6A, KDR, KEAP1, KIT, MED12, MET, MPL, MYC, NBN, NTRK2, PDCD1LG2, PRKAR1A, RAD51, RAD54L, RB1, RECQL4, SMO, SOCS1, SOX2, TENT5C
Column: 41698_2025_802_MOESM1_ESM.pdf-240-SMARCA4

Genes (50): ADAMTS15, ADGRA2, AKT2, AMER1, ATRX, BIRC3, BRIP1, CD79B, CDK4, CDK5, CHEK1, CREBBP, CRKL, DICER1, EGFR, EPHA2, ERBB3, ERCC4, FANCE, FANCL, FBXW7, FGF6, FGFR4, FLT1, FLT3, GRIN2A, HRAS, IGF1, JAK3, KAT6A, KIT, MPL, MYCL, NTRK3, PDCD1LG2, PMS1, POLD1, PRKCG, PRKN, RAD51, RAD52, RAD54L, SMARCA4, SMO, SOCS1, TET1, TNFRSF14, TSC1, UBR5, XIAP
Column: 41698_2025_802_MOESM1_ESM.pdf-241-SRC

Genes (50): ABL1, ABL2, ADAMTS13, ADAMTS6, ADGRA2, ARID2, ATRX, BIRC3, BLM, BRIP1, CARD11, CCND3, CD79B, CDC73, CDK4, CHEK1, CIC, DTX1, EGFR, EP300, ERBB3, FGF3, FGF6, FLT3, FOXL2, H1-2, HRAS, IGF1, KDR, KEAP1, MED12, MET, MYC, MYCL, NBN, NTRK2, NTRK3, PMS1, POLD1, PRKAR1A, PRKCG, RAD52, RB1, RECQL4, SOX2, SRC, TENT5C, TSC1, UBR5, XIAP
Column: 41698_2025_802_MOESM1_ESM.pdf-242-ATR

Genes (50): ABL1, ADAMTS13, ADAMTS15, AKT2, AMER1, ARID2, ATR, BLM, CARD11, CCND3, CDC73, CDK5, CIC, CREBBP, DICER1, DTX1, EP300, EPHA2, ERCC4, FANCE, FANCL, FBXW7, FGF3, FGFR4, FLT1, FOXL2, GRIN2A, H1-2, JAK3, KAT6A, KDR, KEAP1, KIT, MED12, MET, MPL, NTRK2, PDCD1LG2, PRKAR1A, PRKN, RAD51, RAD54L, RB1, SMARCA4, SMO, SOCS1, SOX2, TENT5C, TET1, TNFRSF14
Column: 41698_2025_802_MOESM1_ESM.pdf-243-CRKL

Genes (50): ABL2, ADAMTS6, ADGRA2, AMER1, ATRX, BIRC3, BRIP1, CALR, CD79B, CDK4, CHEK1, CREBBP, CRKL, DICER1, EGFR, EPHA2, ERBB3, ERCC4, FANCL, FBXW7, FGF6, FLT1, FLT3, HRAS, IGF1, JAK3, KIT, MPL, MYC, MYCL, NTRK3, PDCD1LG2, PMS1, POLD1, PRKCG, PRKN, RAD52, RAD54L, RECQL4, SMARCA4, SMO, SOCS1, SPEN, SRC, TAF1, TET1, TNFRSF14, TSC1, UBR5, XIAP
Column: 41698_2025_802_MOESM1_ESM.pdf-244-NBN

Genes (50): ABL1, ABL2, ADAMTS13, ADAMTS6, AKT2, ARID2, ATR, ATRX, BIRC3, BLM, CARD11, CCND3, CD79B, CDC73, CDK4, CDK5, CHEK1, CIC, DTX1, EP300, ERBB3, FANCE, FGF3, FGFR4, FLT3, FOXL2, GRIN2A, H1-2, KAT6A, KDR, KEAP1, MED12, MET, MYC, MYCL, NBN, NTRK2, NTRK3, PRKAR1A, PRKCG, RAD51, RAD52, RB1, RECQL4, SOX2, SRC, TENT5C, TSC1, UBR5, XIAP
Column: 41698_2025_802_MOESM1_ESM.pdf-245-ADAMTS15

Genes (50): ABL1, ADAMTS13, ADAMTS15, ADGRA2, AKT2, AMER1, ARID2, ATR, BLM, BRIP1, CALR, CARD11, CDK5, CIC, CREBBP, CRKL, DICER1, DTX1, EGFR, EP300, EPHA2, ERCC4, FANCE, FANCL, FBXW7, FGFR4, FLT1, GRIN2A, HRAS, IGF1, JAK3, KAT6A, KDR, KEAP1, KIT, MET, MPL, PDCD1LG2, PMS1, POLD1, PRKN, RAD51, RAD54L, SMARCA4, SMO, SOCS1, SPEN, TAF1, TET1, TNFRSF14
Column: 41698_2025_802_MOESM1_ESM.pdf-246-FGF6

Genes (50): ABL2, ADAMTS6, ADGRA2, AMER1, ATRX, BIRC3, BRIP1, CALR, CCND3, CD79B, CDC73, CDK4, CHEK1, CRKL, EGFR, ERBB3, FGF3, FGF6, FLT3, FOXL2, HRAS, IGF1, JAK3, MED12, MYC, MYCL, NBN, NTRK2, NTRK3, PDCD1LG2, PMS1, POLD1, PRKAR1A, PRKCG, PRKN, RAD52, RB1, RECQL4, SMARCA4, SMO, SOX2, SPEN, SRC, TAF1, TENT5C, TET1, TNFRSF14, TSC1, UBR5, XIAP
Column: 41698_2025_802_MOESM1_ESM.pdf-247-HIST1H1C

Genes (50): ADAMTS15, ADGRA2, AKT2, AMER1, ATR, BRIP1, CALR, CD79B, CDK4, CDK5, CHEK1, CREBBP, CRKL, DICER1, EGFR, EPHA2, ERBB3, ERCC4, FANCE, FANCL, FBXW7, FGF6, FGFR4, FLT1, FLT3, GRIN2A, HRAS, IGF1, JAK3, KAT6A, KIT, MPL, MYCL, NTRK3, PDCD1LG2, PMS1, POLD1, PRKCG, PRKN, RAD51, RAD52, RAD54L, SMARCA4, SMO, SOCS1, SPEN, TAF1, TET1, TNFRSF14, UBR5
Column: 41698_2025_802_MOESM1_ESM.pdf-249-BIRC3

Genes (50): ABL1, ABL2, ADAMTS13, ADAMTS6, ADGRA2, ARID2, ATRX, BIRC3, BRIP1, CARD11, CCND3, CD79B, CDC73, CDK4, CHEK1, CIC, CRKL, DTX1, EGFR, EP300, ERBB3, FGF3, FGF6, FLT3, FOXL2, H1-2, HRAS, IGF1, KDR, KEAP1, MED12, MET, MYC, MYCL, NBN, NTRK2, NTRK3, PMS1, POLD1, PRKAR1A, PRKCG, RAD52, RB1, RECQL4, SOX2, SRC, TENT5C, TSC1, UBR5, XIAP
Column: 41698_2025_802_MOESM1_ESM.pdf-250-BLM; 41698_2025_802_MOESM1_ESM.pdf-262-BLM

Genes (50): ABL1, ADAMTS13, ADAMTS15, AKT2, AMER1, ARID2, ATR, BLM, CALR, CARD11, CCND3, CD19, CDK5, CIC, CREBBP, DICER1, DTX1, EP300, EPHA2, ERCC4, FANCE, FANCL, FBXW7, FGFR4, FLT1, GRIN2A, H1-2, IRS2, KAT6A, KDR, KEAP1, KIT, MED12, MET, MPL, NTRK2, PDCD1LG2, PRKN, RAD51, RAD54L, SMARCA4, SMO, SOCS1, SPEN, SUFU, TAF1, TEK, TENT5C, TET1, TNFRSF14
Column: 41698_2025_802_MOESM1_ESM.pdf-251-JAK3

Genes (50): ABL2, ADAMTS6, ADGRA2, AMER1, ATRX, BIRC3, BRIP1, CALR, CD19, CD79B, CDC73, CDK4, CHEK1, CRKL, EGFR, ERBB3, FGF6, FLT3, FOXL2, HRAS, IGF1, IRS2, JAK3, MYC, MYCL, NBN, NTRK3, PDCD1LG2, PMS1, POLD1, PRKAR1A, PRKCG, PRKN, RAD52, RB1, RECQL4, SMARCA4, SMO, SOCS1, SOX2, SPEN, SRC, SUFU, TAF1, TEK, TET1, TNFRSF14, TSC1, UBR5, XIAP
Column: 41698_2025_802_MOESM1_ESM.pdf-252-FGF3

Genes (50): ABL1, ABL2, ADAMTS13, ADAMTS15, ADAMTS6, AKT2, ARID2, ATR, ATRX, BIRC3, BLM, CARD11, CCND3, CDC73, CDK5, CIC, DICER1, DTX1, EP300, EPHA2, ERCC4, FANCE, FANCL, FBXW7, FGF3, FGFR4, FLT1, FOXL2, GRIN2A, H1-2, KAT6A, KDR, KEAP1, KIT, MED12, MET, MPL, MYC, NBN, NTRK2, PRKAR1A, RAD51, RAD54L, RB1, RECQL4, SOX2, SRC, TENT5C, TSC1, XIAP
Column: 41698_2025_802_MOESM1_ESM.pdf-253-CREBBP; 41698_2025_802_MOESM1_ESM.pdf-284-CREBBP

Genes (50): ADAMTS15, ADGRA2, AKT2, AMER1, BRIP1, CALR, CD19, CD79B, CDK4, CDK5, CHEK1, CREBBP, CRKL, DICER1, EGFR, EPHA2, ERBB3, ERCC4, FANCL, FBXW7, FGF6, FLT1, GRIN2A, HRAS, IGF1, IRS2, JAK3, KAT6A, KIT, MPL, MYCL, NTRK3, PDCD1LG2, PMS1, POLD1, PRKCG, PRKN, RAD51, RAD52, RAD54L, SMARCA4, SMO, SOCS1, SPEN, SUFU, TAF1, TEK, TET1, TNFRSF14, UBR5
Column: 41698_2025_802_MOESM1_ESM.pdf-254-FLT3

Genes (50): ABL1, ABL2, ADAMTS13, ADAMTS6, ARID2, ATR, ATRX, BIRC3, BLM, BRIP1, CARD11, CCND3, CD79B, CDC73, CDK4, CHEK1, CIC, DTX1, EGFR, EP300, ERBB3, FANCE, FGF3, FGF6, FLT3, FOXL2, H1-2, HRAS, IGF1, KDR, KEAP1, MED12, MET, MYC, MYCL, NBN, NTRK2, NTRK3, PMS1, PRKAR1A, PRKCG, RAD52, RB1, RECQL4, SOX2, SRC, TENT5C, TSC1, UBR5, XIAP
Column: 41698_2025_802_MOESM1_ESM.pdf-255-FGFR4

Genes (50): ABL1, ADAMTS13, ADAMTS15, ADGRA2, AKT2, AMER1, ARID2, ATR, BLM, CALR, CARD11, CD19, CDK5, CIC, CREBBP, CRKL, DICER1, DTX1, EP300, EPHA2, ERCC4, FANCE, FANCL, FBXW7, FGFR4, FLT1, GRIN2A, H1-2, IRS2, JAK3, KAT6A, KDR, KEAP1, KIT, MET, MPL, PDCD1LG2, PRKN, RAD51, RAD54L, SMARCA4, SMO, SOCS1, SPEN, SUFU, TAF1, TEK, TENT5C, TET1, TNFRSF14
Column: 41698_2025_802_MOESM1_ESM.pdf-256-POLD1

Genes (50): ABL2, ADAMTS6, ADGRA2, AMER1, ATRX, BIRC3, BRIP1, CALR, CCND3, CD19, CD79B, CDC73, CDK4, CHEK1, CRKL, EGFR, ERBB3, FGF3, FGF6, FLT3, FOXL2, HRAS, IGF1, IRS2, JAK3, MYC, MYCL, NBN, NTRK2, NTRK3, PMS1, POLD1, PRKAR1A, PRKCG, PRKN, RAD52, RB1, RECQL4, SMARCA4, SOX2, SPEN, SRC, SUFU, TAF1, TEK, TET1, TNFRSF14, TSC1, UBR5, XIAP
Column: 41698_2025_802_MOESM1_ESM.pdf-257-MED12

Genes (50): ABL1, ABL2, ADAMTS13, ADAMTS15, ADAMTS6, AKT2, ARID2, ATR, BLM, CARD11, CCND3, CDC73, CDK5, CIC, CREBBP, DICER1, DTX1, EP300, EPHA2, ERCC4, FANCE, FANCL, FBXW7, FGF3, FGFR4, FLT1, FOXL2, GRIN2A, H1-2, KAT6A, KDR, KEAP1, KIT, MED12, MET, MPL, MYC, NBN, NTRK2, PRKAR1A, RAD51, RAD54L, RB1, RECQL4, SMO, SOCS1, SOX2, SRC, TENT5C, TSC1
Column: 41698_2025_802_MOESM1_ESM.pdf-258-PDCD1LG2; 41698_2025_802_MOESM1_ESM.pdf-278-PDCD1LG2

Genes (50): ADGRA2, AMER1, APC, ATRX, BIRC3, BRIP1, CALR, CD19, CD79B, CDK4, CHEK1, CREBBP, CRKL, DICER1, EGFR, EPHA2, ERBB3, ERCC4, FANCL, FBXW7, FGF6, FLT1, FLT3, FOXP1, HRAS, IGF1, IRS2, JAK3, KIT, MYCL, NFKB1, NOTCH2, NTRK3, PDCD1LG2, PIK3C2G, PMS1, POLD1, PRKCG, PRKN, RAD52, SMARCA4, SMO, SOCS1, SPEN, SUFU, TAF1, TEK, TET1, TNFRSF14, UBR5
Column: 41698_2025_802_MOESM1_ESM.pdf-259-XIAP

Genes (50): ABL1, ABL2, ADAMTS13, ADAMTS15, ADAMTS6, AKT2, ARID2, ATR, ATRX, BIRC3, BLM, CARD11, CCND3, CD79B, CDC73, CDK4, CDK5, CIC, DTX1, EP300, ERBB3, FANCE, FGF3, FGFR4, FLT3, FOXL2, GRIN2A, H1-2, KAT6A, KDR, KEAP1, MED12, MET, MYC, MYCL, NBN, NTRK2, NTRK3, PRKAR1A, PRKCG, RAD51, RAD52, RAD54L, RB1, RECQL4, SOX2, SRC, TENT5C, TSC1, XIAP
Column: 41698_2025_802_MOESM1_ESM.pdf-260-MPL

Genes (50): ADAMTS15, ADGRA2, AKT2, AMER1, APC, ATR, BRIP1, CALR, CD19, CDK5, CHEK1, CREBBP, CRKL, DICER1, EGFR, EPHA2, ERCC4, FANCE, FANCL, FBXW7, FGF6, FGFR4, FLT1, FOXP1, GRIN2A, HRAS, IGF1, IRS2, JAK3, KAT6A, KIT, MPL, NFKB1, NOTCH2, PDCD1LG2, PIK3C2G, PMS1, POLD1, PRKN, RAD51, RAD54L, SMARCA4, SMO, SOCS1, SPEN, SUFU, TAF1, TEK, TET1, TNFRSF14
Column: 41698_2025_802_MOESM1_ESM.pdf-261-UBR5

Genes (50): ABL1, ADAMTS13, ADAMTS15, AKT2, AMER1, APC, ARID2, ATR, BLM, CALR, CARD11, CD19, CDK5, CIC, CREBBP, DICER1, DTX1, EP300, EPHA2, ERCC4, FANCE, FANCL, FBXW7, FGFR4, FLT1, FOXP1, GRIN2A, IRS2, KAT6A, KDR, KEAP1, KIT, MET, MPL, NFKB1, NOTCH2, PDCD1LG2, PIK3C2G, PRKN, RAD51, RAD54L, SMARCA4, SMO, SOCS1, SPEN, SUFU, TAF1, TEK, TET1, TNFRSF14
Column: 41698_2025_802_MOESM1_ESM.pdf-263-JAK3

Genes (50): ABL2, ADAMTS6, ADGRA2, ATRX, BIRC3, BRIP1, CALR, CCND3, CD19, CD79B, CDC73, CDK4, CHEK1, CRKL, EGFR, ERBB3, FGF3, FGF6, FLT3, FOXL2, HRAS, IGF1, IRS2, JAK3, MED12, MYC, MYCL, NBN, NTRK2, NTRK3, PMS1, POLD1, PRKAR1A, PRKCG, PRKN, RAD52, RB1, RECQL4, SMARCA4, SOX2, SPEN, SRC, SUFU, TAF1, TENT5C, TET1, TNFRSF14, TSC1, UBR5, XIAP
Column: 41698_2025_802_MOESM1_ESM.pdf-264-HIST1H1C

Genes (50): ABL1, ADAMTS13, ADAMTS15, AKT2, AMER1, APC, ARID2, ATR, BLM, CARD11, CCND3, CDC73, CDK5, CIC, CREBBP, DICER1, DTX1, EP300, EPHA2, ERCC4, FANCE, FANCL, FBXW7, FGF3, FGFR4, FLT1, FOXL2, FOXP1, GRIN2A, H1-2, KAT6A, KDR, KEAP1, KIT, MED12, MET, MPL, NFKB1, NOTCH2, NTRK2, PDCD1LG2, PIK3C2G, PRKAR1A, RAD51, RAD54L, RB1, SMO, SOCS1, SOX2, TENT5C
Column: 41698_2025_802_MOESM1_ESM.pdf-265-TEK

Genes (50): ABL2, ADAMTS6, ADGRA2, AMER1, APC, ATRX, BIRC3, BRIP1, CALR, CD19, CD79B, CDK4, CHEK1, CREBBP, CRKL, EGFR, ERBB3, FGF6, FLT3, FOXP1, HRAS, IGF1, IRS2, JAK3, MYC, MYCL, NFKB1, NOTCH2, NTRK3, PDCD1LG2, PIK3C2G, PMS1, POLD1, PRKCG, PRKN, RAD52, RECQL4, SMARCA4, SMO, SOCS1, SPEN, SRC, SUFU, TAF1, TEK, TET1, TNFRSF14, TSC1, UBR5, XIAP
Column: 41698_2025_802_MOESM1_ESM.pdf-266-NBN

Paper: PMC11733018 (part 3 of 4)
